Gene lists read by software from the paper's tables and supplementary files (Rummagene). Names were converted to human gene symbols, whatever the organism studied; row order is not kept.

Genes (918): A1CF, A2ML1, AAK1, AAMDC, ABHD13, ABHD5, ABLIM1, ACADL, ACSM2B, ACVR1C, ADCY7, ADCYAP1, ADGRF5, ADORA2B, AFG1L, AFTPH, AGAP1, AGAP3, AGO2, AHCYL1, AK3, AKAP6, AKR1B1, AKR1C3, ALG11, ALG9, ALKBH4, ALX4, AMACR, AMDHD1, AMER1, AMOTL1, ANK2, ANKRD34B, ANKRD44, ANKRD50, ANKRD6, ANO4, ANO5, ANOS1, APBA1, API5, APLN, AR, ARFGEF2, ARHGAP28, ARK2N, ARL17A, ARMC9, ARPC3, ARPC5L, ARRB1, ARSB, ARSD, ASB1, ASCL1, ASH1L, ASPH, ATAT1, ATP13A4, ATP23, ATP8A1, ATRN, ATXN7, AVL9, AVPR1A, B3GALNT1, B4GALT6, BACE1, BACE2, BAMBI, BCAR3, BCO1, BEST4, BHLHE40, BICC1, BID, BMPR1A, BOLA1, BROX, BRWD1, BTBD3, BTN2A1, C10orf62, C1QTNF1, C1RL, C1orf115, C1orf56, C2CD2, C3AR1, C6orf62, C6orf89, C8A, C8orf33, C9orf153, CACNA1C, CACNA1E, CACNB4, CACNG8, CALHM1, CAMK4, CAMKK2, CAMSAP3, CAPS2, CAPZB, CASP7, CAVIN4, CBLN3, CBR1, CBR4, CBS, CBX1, CCBE1, CCDC107, CCDC32, CCDC50, CCDC82, CCER1, CCL14, CCL16, CCL25, CCND1, CCNH, CD160, CD36, CD44, CD83, CDC37L1, CDKN1B, CDS2, CDV3, CEACAM16, CEBPZOS, CFAP300, CFAP97, CHCHD3, CHCHD7, CHD7, CHEK1, CHRDL1, CHST2, CHTOP, CHUK, CIPC, CKAP2, CLASP2, CLCN3, CLDN12, CLDN19, CLEC6A, CLHC1, CLOCK, CLVS1, CLVS2, CMKLR1, CNGB1, CNOT7, CNTD1, COA5, COG7, COL11A2, COL4A5, COL6A6, COMMD2, COP1, COPS2, COX11, COX20, CPEB2, CPLX1, CREBBP, CREBRF, CREG1, CRY2, CSGALNACT2, CSMD2, CSNK1G1, CSRNP3, CSTF2T, CTDSPL2, CTSC, CUL4B, CYP2U1, DAG1, DBT, DCAF1, DCAF4, DCAF4L1, DCAF4L2, DCAF5, DCAF8L1, DCDC1, DCT, DCX, DDX21, DDX28, DDX4, DDX6, DEFB132, DEFB134, DEK, DEPDC4, DGKH, DGKI, DGKK, DIABLO, DIAPH1, DIAPH2, DIS3, DISC1, DLG3, DLGAP1, DMAC1, DNAJA1, DNAJC21, DNAJC27, DPF3, DPP4, DRD5, DUSP10, DUSP16, E4F1, EDA2R, EDARADD, EEA1, EFNB3, EGLN3, EHD4, EIF2AK2, EIF3M, EIF4E, EIF4E2, EIF4E3, ELP1, EML5, EMP2, ENDOD1, ENDOU, ENOSF1, ENPP1, ENPP5, ENTPD4, EPB41L5, EPDR1, EPHA7, EPHB2, ERBB4, ERC1, ERG, ERP44, ERRFI1, ESR1, ESYT1, ETS1, EVC, EXOC6, EXOG, F2RL3, FAABTP, FAHD1, FAM120C, FAM170A, FAM219A, FAM43B, FASTKD1, FAXC, FBRS, FBXO31, FBXW11, FCMR, FCRL4, FGFR2, FKBP5, FLNC, FNDC7, FOXJ2, FSBP, FUT8, FXR1, GABPB1, GALNT15, GALNT2, GARIN1B, GATA6, GCN1, GDNF, GFPT1, GFRA1, GID8, GINS4, GJC1, GLIPR1, GLIS3, GNAI3, GNAL, GNPTG, GOLGB1, GP1BA, GPATCH2, GPATCH2L, GPBP1L1, GPC6, GPR158, GPR176, GPR26, GPR85, GPX8, GREM1, GRID1, GRTP1, GTF2A1, GTF2A2, GTF3C3, GUCA1A, GUCA1C, GUCY1A2, GVQW3, GXYLT1, HACD4, HAGH, HAUS2, HBEGF, HDX, HECTD1, HECW1, HEPACAM, HIRIP3, HIVEP2, HK3, HLA-DRA, HMBS, HMGCR, HNRNPA0, HOXA10, HOXA3, HOXC13, HPCAL4, HPRT1, HS3ST3A1, HS3ST5, HSBP1, HSPD1, HTR4, HTR5A, IFI27, IFI44, IGFBP4, IGFBP5, IL24, IL6R, IL7R, ILDR2, IMPA1, IMPG2, ING3, INHBA, INSYN2A, IPO11, IQCE, ISCU, ITGB5, ITGB6, ITPRID1, JAKMIP2, KANK4, KANSL1L, KASH5, KATNAL1, KAZN, KBTBD8, KCNA4, KCNB1, KCNC1, KCNJ10, KCNJ3, KCTD21, KDM5A, KDM5B, KDM7A, KHNYN, KIAA0513, KIAA1549, KIAA1549L, KIAA1958, KIF3B, KIRREL1, KLF3, KLF7, KLF8, KLHL15, KLHL21, KLRC4-KLRK1, KLRK1, KNG1, KPNA1, KRT4, L2HGDH, LACC1, LAMC1, LARP1, LDLR, LEP, LGSN, LIN28B, LIN52, LINGO4, LMNA, LMOD1, LONRF1, LPGAT1, LPP, LRATD2, LRP8, LRRC10B, LRRC15, LRRC18, LRRC20, LRRC27, LRRC57, LRRC66, LRRN3, LSAMP, LSM8, MACROH2A2, MAF, MAGEB4, MAGEL2, MANEAL, MAP3K2, MAP3K9, MAPK10, MAPK1IP1L, MAPK8IP3, MAPRE2, MARVELD1, MAT2A, MAX, MBD1, MBOAT1, MCFD2, MDGA2, MDM4, MDN1, MECP2, MED21, MED7, MEF2B, MEOX1, METAP1, METTL15, MEX3A, MIS12, MOB1B, MOSMO, MRAS, MRPL11, MRPL33, MRPL48, MS4A6A, MSRB3, MTCL3, MTFMT, MTFR1L, MTMR1, MTR, MTUS2, MYB, MYOZ2, NAA50, NAB1, NAIF1, NANOS2, NBPF15, NCAM1, NCKAP5, NCOA2, NECAB1, NEDD1, NEDD9, NETO1, NEUROD1, NFASC, NFIX, NHEJ1, NIPA1, NIPAL2, NKIRAS2, NLRP2B, NME9, NMNAT2, NOTCH2, NOVA1, NPAS2, NPNT, NPR3, NQO2, NR2E1, NRN1, NRXN1, NSL1, NTM, NUDT11, NUDT15, NUDT21, NWD2, NXT2, OAS3, ODF2L, OGN, ONECUT2, OPCML, OPRM1, OR11A1, OR51E1, ORAI2, ORMDL3, OSBP, OTC, OTOGL, OTUD1, OTX2, P2RY12, PABIR2, PACRG, PAK2, PALM, PAPPA, PARP8, PARPBP, PASK, PATZ1, PAX4, PAX7, PCDH17, PCDH9, PCDHB12, PDE10A, PDE1C, PDE7B, PDIK1L, PDK1, PDK4, PDLIM2, PDLIM5, PDPN, PDXDC1, PECAM1, PEG10, PFKFB2, PGAP1, PHACTR2, PHACTR3, PHAF1, PHF21A, PI15, PIAS1, PICALM, PIF1, PIGP, PIK3CD, PIK3R1, PIP5K1A, PKNOX1, PKP1, PKP2, PLA2G4F, PLAUR, PLCB1, PLCL1, PLEKHA8, PLEKHB2, PLEKHM3, PLPPR1, PLTP, PLXDC1, PLXDC2, PLXNA4, POGLUT1, POGLUT3, POTEM, POU2F2, PPHLN1, PPM1F, PPP1R10, PPP1R12A, PPP1R1A, PPP1R1C, PPP2R2C, PRDX3, PRELID2, PRH1-TAS2R14, PRKAB2, PRKACB, PRKG1, PRLR, PROSER1, PRR14L, PRRG4, PRTG, PSMD1, PTBP3, PTPN2, PUS7, PYGO2, RAB11A, RAB31, RAB3B, RABEP1, RAD1, RAD54B, RAD54L2, RALBP1, RANBP3L, RAPH1, RASA4, RASAL2, RASSF6, RB1CC1, RBAK, RBFOX2, RBM15, RBM19, RBM20, RBSN, RDH10, RDH11, RHOBTB3, RIC3, RIDA, RNASE11, RND3, RNF157, RNF217, RNF43, RNFT2, ROBO4, RPL7L1, RPS6KA5, RREB1, RRP36, RSPO3, RUNX1, SAMD12, SAMD13, SATL1, SC5D, SCAI, SDC3, SDC4, SDK1, SEC24B, SECISBP2L, SELENON, SEMA5A, SENP7, SERPINE1, SETD7, SGMS1, SGPL1, SH3BP5, SH3PXD2A, SH3RF1, SH3TC2, SHANK2, SHISA7, SHLD2, SKIC3, SLC11A1, SLC16A12, SLC17A2, SLC17A7, SLC1A1, SLC22A13, SLC24A2, SLC25A27, SLC25A36, SLC30A6, SLC35G3, SLC36A4, SLC39A6, SLC49A4, SLC4A10, SLC4A8, SLC5A5, SLC6A11, SLC6A6, SLC7A1, SLC8A3, SLC9A7, SLCO1A2, SLIT3, SMARCA2, SMARCA4, SMIM11, SMIM8, SMKR1, SMO, SMPDL3B, SMU1, SNX1, SNX10, SNX11, SNX29, SORL1, SPAST, SPATA13, SPATA17, SPDYA, SPICE1, SPIN4, SPOCK2, SPRING1, SPTLC2, SQSTM1, SREK1, SRGAP1, SRGAP2, SRGAP2B, SRP19, SRP72, SRSF10, SSR1, SSR2, ST8SIA1, STAM, STARD8, STAU2, STEAP3, STIM2, STIMATE, STOML3, STOX2, STRAP, STUM, STXBP1, STXBP5L, SUDS3, SUPT16H, SURF6, SWI5, SYN1, SYNPO2, SYS1, SYT7, TAB2, TAF12, TANGO6, TAOK1, TAT, TBC1D7-LOC100130357, TBL1XR1, TCEANC2, TCERG1, TCP11L2, TDRD6, TEC, TEK, TEX13B, TFCP2L1, TFDP2, TGDS, TGFA, THAP2, THBD, THG1L, THRB, THSD7A, TLE5, TLL1, TLL2, TLN2, TLR6, TM7SF2, TM9SF3, TMEM132B, TMEM178B, TMEM242, TMEM43, TMEM63C, TMEM74, TMEM92, TMPRSS11D, TNIK, TNRC18, TNRC6B, TNS1, TNXB, TOM1L2, TOR1B, TPH1, TPPP, TPST2, TRAF3, TRAF4, TRAK1, TRAT1, TRDN, TRIM36, TRIM38, TRIM66, TRMT5, TRMT9B, TRPC5OS, TSHZ2, TSLIG1, TSLP, TSPAN3, TSPAN5, TSPYL1, TSTD3P, TTC4, TTC9, TTLL4, UBALD1, UBE2L3, UBE2W, UBE3D, UBIAD1, UGT3A1, UMPS, UNC5D, UNC80, UQCR10, UQCRB, USH2A, USP14, USP2, USP27X, USP49, UTP18, VASH1, VGLL2, VGLL3, VHL, VLDLR, VMA12, VWA5A, WAPL, WASF3, WBP1L, WDFY1, WDHD1, WDR20, WDR35, WHAMM, WWP2, XKR5, XRN1, XYLT1, YAE1, YAF2, YME1L1, ZBED8, ZBTB18, ZBTB39, ZBTB7C, ZC3H12B, ZCCHC3, ZDHHC14, ZDHHC21, ZDHHC23, ZEB2, ZFAND1, ZFP1, ZFP90, ZFYVE16, ZKSCAN2, ZMAT3, ZMYM2, ZMYND8, ZNF106, ZNF117, ZNF135, ZNF181, ZNF195, ZNF20, ZNF217, ZNF250, ZNF266, ZNF268, ZNF276, ZNF287, ZNF302, ZNF32, ZNF322, ZNF366, ZNF37A, ZNF426, ZNF440, ZNF445, ZNF462, ZNF471, ZNF501, ZNF518A, ZNF536, ZNF544, ZNF552, ZNF559, ZNF559-ZNF177, ZNF589, ZNF605, ZNF618, ZNF620, ZNF652, ZNF677, ZNF678, ZNF704, ZNF710, ZNF721, ZNF75A, ZNF75D, ZNF780B, ZNF90, ZNHIT6, ZNRF1, ZSCAN16, ZSCAN22, ZSCAN23
Column: aging-16-205730-s001.xlsx-Supplementary_materials_1_miRD-Supplementary_Table_1_miRDB_database_was_used_to_predict_target_genes_of_miR-942-5p

Genes (677): ABCA10, ABCA7, ACER2, AFAP1L1, AFP, AHI1, AICDA, AK2, AK3, AKAP6, ALKBH3, ALKBH4, ALMS1, AMOTL1, ANGPTL4, ANKRD1, ANKRD34B, APLN, ARG1, ARL17A, ARPC3, ARPC5L, ASB11, ASB5, ASCL1, ATF1, ATF2, ATP23, ATP6V1D, ATP8A1, ATXN7, B3GALNT1, BACE1, BAMBI, BARX2, BCAR3, BCAS1, BCAT1, BCL2L13, BCO1, BEST4, BHLHA9, BHLHE40, BID, BNIP1, BOC, BOLA1, BROX, BTG4, C10orf53, C10orf62, C12orf43, C1QL4, C1QTNF7, C1orf115, C6orf62, C8A, CACNG8, CALHM1, CAPS2, CARD18, CASP7, CAVIN4, CBLB, CBLN3, CBR1, CBS, CCBE1, CCDC62, CCER1, CCKAR, CCL14, CCL16, CCL25, CCND1, CCNH, CD200, CD300E, CD83, CD84, CD96, CDADC1, CDC37L1, CDC42BPA, CDC42EP3, CDCA7, CDKL3, CEACAM16, CELF5, CFAP210, CFAP97, CFHR3, CGNL1, CHCHD7, CHD7, CHEK1, CHP2, CHRDL1, CHST9, CHUK, CIPC, CIRSR, CKAP2, CLCN3, CLDN12, CLDN19, CLEC6A, CLEC7A, CLIC4, CLSTN2, CLVS1, CMC2, CNTD1, COA5, COG2, COG7, COL4A5, COL6A6, COP1, COPS2, CREG1, CSGALNACT2, CTU1, CTXN2, CXCL5, CYP2A6, CYP2A7, CYP3A5, DBNDD2, DCAF4L1, DCAF4L2, DCAF8L1, DCHS2, DCT, DDX21, DDX4, DDX6, DEFB106A, DEFB106B, DEFB132, DEFB134, DEPDC4, DEPTOR, DIAPH2, DMAC1, DNAJC27, DOK5, DOK6, DPF3, DRAM1, DRAP1, DRD5, DRGX, DST, DTX1, DUSP16, E2F7, E4F1, EBP, EEA1, EED, EGLN3, EGR3, EIF3I, EIF4E3, ELP1, EMP2, EMX2, ENDOU, ENPP1, ENPP5, ENTPD3, EPDR1, EPHA7, EPM2A, ERC1, ERICH4, ESYT1, ETFRF1, EVC, EXOC6, EXOSC10, F2RL3, FAABTP, FAHD1, FAM110C, FAM120AOS, FAM169A, FAM187A, FAM221B, FBLN5, FBXL20, FCGR2A, FCGR2B, FCRL4, FEN1, FGF1, FGF9, FPR3, FRAT2, FSBP, FSCN3, FUNDC1, GABRB1, GALNT2, GALR1, GARIN1B, GDNF, GFOD1, GFPT1, GINS4, GJA5, GJA9, GLRA1, GNAI3, GNPTG, GOLGA6L1, GOLGA6L6, GOLGB1, GP1BA, GPATCH11, GPR139, GPR156, GPR158, GPR26, GPR31, GPR4, GREM1, GRIN2B, GSC2, GSTM2, GTF2A2, GUCA1C, GXYLT1, HAGH, HAUS2, HECW1, HELLS, HES1, HIBADH, HIPK2, HIRIP3, HLA-DRA, HMBS, HMGCS2, HNRNPA1L2, HNRNPU, HOXA10, HOXC13, HPCAL4, HPGDS, HPRT1, HRK, HS3ST1, HS3ST3A1, HS3ST5, HSBP1, HSBP1L1, HSPD1, HTR4, IFI27, IFI44, IGFBP3, IGFL2, IGFL3, IKBKG, IL1RAPL1, IL22RA2, IL24, IL31RA, IMPA1, IMPG2, IPO11, IRX2, ISCU, ITGA10, ITK, JADE2, JAKMIP2, JUND, KANK4, KASH5, KCNB1, KCND1, KCNE3, KCNJ3, KCTD18, KDM4E, KDM5A, KIRREL1, KLRK1, KNG1, KPNA5, KRABD4, KRT33A, KRT4, KRT84, KRTAP21-2, LACC1, LCA5, LCE6A, LEPROT, LGSN, LILRA1, LIMS1, LIN28B, LIN52, LMAN2L, LONRF1, LPP, LRRC10B, LRRC27, LSM1, LSM4, LY6G6D, LY6G6F, MACROH2A2, MAF, MAGEB18, MAGEB4, MAGEL2, MAP1B, MAP3K13, MAP7D2, MARVELD1, MAT2B, MBIP, MCFD2, MDM4, MED19, MED7, MEOX1, MESD, METTL15, MEX3A, MICAL2, MID1IP1, MIS12, MOB1B, MRAP2, MRFAP1L1, MRPL33, MRPL48, MRPS33, MS4A6A, MSRB3, MTCP1, MTFMT, MTFR1L, MTHFD1, MTMR1, MTR, MTURN, MYCT1, MYOCD, MYOG, MYOZ2, NANOS2, NBPF1, NBPF10, NBPF11, NBPF15, NCKAP5, NDUFAF2, NEDD1, NEUROD1, NEXMIF, NIPAL2, NKIRAS2, NKX6-1, NME8, NOTO, NQO2, NR2E1, NRAS, NRIP2, NT5DC4, NTM, NUDT13, NXT2, NYX, ONECUT2, OPCML, OR11A1, OR1C1, OTC, P2RX3, PACRG, PAK2, PANK1, PATE2, PATE4, PAX4, PCBD2, PCDHB1, PCDHB12, PCMTD2, PCNX4, PCP4, PCYOX1L, PDCD1, PDLIM5, PFKFB2, PHACTR1, PHF20, PHF21A, PI15, PIGP, PITX2, PIWIL2, PKP2, PLCE1, PLD1, PLEKHB2, PLEKHG7, PLPPR1, PLTP, POLD3, POP1, POTEG, POTEM, POU2F2, POU5F2, PPCS, PPIL1, PPP1R10, PPP1R1A, PPP1R1C, PPP2R2C, PPP2R5E, PRAME, PRCD, PRDX3, PRELID2, PRICKLE2, PRKAB2, PRLR, PRR15, PRRG4, PSG1, PSG4, PSMA4, PSMD1, PSMD7, PTCHD1, PTPN11, PTPRR, PUS7, PYURF, RAB27B, RAB31, RABEP1, RAD1, RAD54B, RAET1E, RAP2A, RASA4, RBBP7, RBPMS, RDH11, REEP1, REXO2, RGMA, RHOBTB3, RHOU, RIC3, RIDA, RNASE11, RND3, RNF175, RNF217, RNPC3, RPGR, RPL36A-HNRNPH2, RPL37, RPN2, RPS6KA5, RREB1, RRP36, RSAD1, RTCA, S100PBP, S1PR3, SAA2, SATL1, SCAF11, SCLT1, SENP6, SENP7, SENP8, SERPINE1, SETD7, SGMS1, SH3PXD2A, SHLD2, SKA2, SLA, SLC10A3, SLC22A13, SLC25A26, SLC2A4, SLC35G3, SLC39A6, SLC41A3, SLC43A1, SLC4A10, SLC5A5, SLC7A1, SLCO1A2, SLFN13, SMAD2, SMARCA2, SMCP, SMIM8, SMKR1, SMYD3, SNX10, SNX11, SOWAHB, SOX11, SPAST, SPATA17, SPATA9, SPDYA, SPDYE2, SPDYE2B, SPIN4, SPOP, SPRING1, SRSF4, SSR2, ST6GALNAC3, STARD4, STAU2, STEAP3, STOML1, STOML3, STS, STXBP1, SUPT16H, SWI5, SYNPO2L, TACC1, TACR2, TACR3, TAF12, TAF3, TANGO6, TAOK1, TAS2R14, TASL, TBL1XR1, TCERG1, TCF3, TCF7L2, TCP11L2, TDRD12, TENT5A, TEX13B, TGDS, TGFA, TGIF2LY, TLL1, TLX2, TM7SF2, TMED8, TMEM154, TMEM192, TMEM232, TMEM263, TMEM267, TMEM43, TMF1, TMPRSS11A, TMPRSS11B, TMPRSS11D, TMT1B, TNFRSF13B, TNFSF10, TNIK, TOGARAM1, TPST2, TRAPPC3L, TRAT1, TRIM39, TRIQK, TRMT1L, TSC22D3, TSLP, TTC14, TTC23L, UBALD1, UBE3D, UBE4B, UGCG, UQCR10, USF3, USP14, USP27X, USP51, USP6, UTP11, UTP18, VBP1, VGLL2, VGLL3, VHL, VIRMA, VMA12, VPS36, VWC2, WARS2, WASF3, WBP1L, WDFY1, WFDC12, WNT2B, XCR1, XG, XKR4, YPEL5, ZBED8, ZBTB18, ZBTB26, ZBTB9, ZFAND1, ZFTRAF1, ZMYND8, ZNF107, ZNF117, ZNF136, ZNF140, ZNF141, ZNF195, ZNF208, ZNF225, ZNF23, ZNF233, ZNF24, ZNF266, ZNF268, ZNF286A, ZNF300, ZNF302, ZNF37A, ZNF396, ZNF398, ZNF415, ZNF426, ZNF462, ZNF471, ZNF525, ZNF528, ZNF536, ZNF544, ZNF552, ZNF559, ZNF605, ZNF616, ZNF618, ZNF625, ZNF648, ZNF655, ZNF667, ZNF704, ZNF705B, ZNF705D, ZNF705G, ZNF721, ZNF75D, ZNF791, ZNF823, ZNF844, ZNF99, ZNRD2, ZNRF1, ZSCAN23
Column: aging-16-205730-s003.xlsx-Supplementary_materials_3_TARG-Supplementary_Table_3_TargetSCA_database_was_used_to_predict_target_genes_of_miR-942-5p

Paper: PMC11087098
